Paper: PMC11185627
Gene lists read by software from the paper's tables and supplementary files (Rummagene). Names were converted to human gene symbols, whatever the organism studied; row order is not kept.

Column: media-2.xlsx-S2-Target
Genes (22): TFRC, CXCR5, CXCR3, KLRG1, NCAM1, KLRB1, ITGAE, CD27, B3GAT1, PTPRC, HAVCR2, SELPLG, CTLA4, CD4, CCR5, CD38, CCR7, CD19, ENTPD1, CD14, TIGIT, CD69

Column: media-2.xlsx-S4-Target
Genes (6): CD69, PTPRC, CD19, CD4, CD14, CD8A

Column: media-2.xlsx-S5-Target
Genes (20): TFRC, ENTPD1, CXCR5, CTLA4, CD4, NCAM1, KLRB1, PTPRC, HAVCR2, CD28, CCR7, ITGAE, CXCR3, TIGIT, CD38, KLRG1, CD69, CD27, B3GAT1, IL7R
